Gene lists read by software from the paper's tables and supplementary files (Rummagene). Names were converted to human gene symbols, whatever the organism studied; row order is not kept.

Genes (46): CCL1, CCL11, CCL14, CCL21, CCL24, CCL26, CCL27, CSF2, CSF3, CX3CL1, CXCL1, CXCL13, CXCL14, CXCL16, CXCL2, CXCL3, CXCL5, CXCL6, EGF, FGF1, FGF2, HGF, IFNG, IL10, IL11, IL12A, IL13, IL15, IL16, IL17A, IL17B, IL17F, IL1A, IL1B, IL1RN, IL2, IL21, IL22, IL23A, IL27, IL3, IL33, IL34, IL36G, TNFSF13B, TNFSF9
Column: 42003_2023_4897_MOESM2_ESM.pdf-90-HNCG_SYMBOL
Caption: studies report the interaction with cytokine TNFα and fibroblast growth factor 2 (FGF2) (Fig. **1a**)  Supplementary Information

Genes (46): CCL13, CCL15, CCL16, CCL17, CCL19, CCL2, CCL20, CCL22, CCL23, CCL25, CCL3, CCL3L1, CCL4, CCL5, CCL7, CCL8, CD40LG, CD70, CSF1, CXCL10, CXCL11, CXCL12, CXCL8, CXCL9, IL4, IL5, IL6, IL7, IL9, LIF, MIF, OSM, PF4, PPBP, RETN, SPP1, TGFA, TGFB1, TGFB2, TGFB3, TNF, TNFSF11, TNFSF14, TNFSF4, TNFSF8, XCL1
Column: 42003_2023_4897_MOESM2_ESM.pdf-90-HNCG_SYMBOL_1
Caption: studies report the interaction with cytokine TNFα and fibroblast growth factor 2 (FGF2) (Fig. **1a**)  Supplementary Information

Genes (14): CCL14, CCL2, CCL20, CCL5, CSF1, CSF2, CX3CL1, CXCL1, CXCL2, CXCL3, CXCL5, CXCL6, CXCL8, IL6
Column: 42003_2023_4897_MOESM8_ESM.xlsx-ImmunoXpresso_enrichment_Fig8E-Released_cytokines_per_stimulus
Caption: deposited to the ProteomeXchange Consortium via the PRIDE83 partner repository with the dataset identifier PXD036**5**  Supplementary Data 5

Genes (5): CCL8, CSF1, CXCL10, CXCL11, CXCL9
Column: 42003_2023_4897_MOESM8_ESM.xlsx-ImmunoXpresso_enrichment_Fig8E-Unnamed_5
Caption: deposited to the ProteomeXchange Consortium via the PRIDE83 partner repository with the dataset identifier PXD036**5**  Supplementary Data 5

Genes (57): CCL15, CCL16, CCL18, CCL2, CCL23, CCL4, CD40LG, CKLF, CNMD, CSF1, CSF2, CSF3, CX3CL1, CXCL1, CXCL10, CXCL11, CXCL12, CXCL16, CXCL2, CXCL5, CXCL8, EPO, FGF1, FGF2, GDF15, HGF, IFNB1, IFNG, IL10, IL15, IL17A, IL17F, IL18, IL1A, IL1B, IL2, IL20, IL25, IL27, IL3, IL32, IL33, IL34, IL4, IL6, IL7, LECT2, OSM, PF4, PF4V1, RETN, SPP1, TGFA, TGFB1, TGFB2, TNF, TNFSF15
Column: 42003_2023_4897_MOESM4_ESM.xlsx-ImmunoXpresso_analysis_Fig1A-Cytokine_Ontology_Label
Caption: deposited in NCBI’s Gene Expression Omnibus84 and are accessible through GE Series accession number (GSE2**1**)  Supplementary Data 1

Genes (483): A2M, ABCB1, ACAN, ACE, ACHE, ACKR3, ACTN1, ACTN4, ACVRL1, ADAM10, ADAM15, ADAM17, ADAM9, ADCYAP1, ADGRE5, ADGRL2, ADM, AGR2, AGRN, AGT, AGTRAP, ALB, ALCAM, AMBP, ANG, ANGPT1, ANGPT2, ANGPT4, ANGPTL1, ANGPTL3, ANGPTL4, ANOS1, ANTXR2, ANXA1, ANXA2, APLP2, APMAP, APOA1, APOA2, APOA5, APOB, APOE, APOH, APP, AREG, ATP6AP2, ATP7A, AXL, AZGP1, BACE2, BCAM, BGN, BMP10, BMP2, BMP4, BMP6, BMP7, BMPR2, BSG, C1QA, C3, C4B, CALCA, CALCRL, CALR, CALU, CAMLG, CCL11, CCL17, CCL22, CCL3L1, CCL5, CCL7, CCN1, CCN2, CCN3, CD14, CD151, CD164, CD209, CD274, CD276, CD320, CD40, CD40LG, CD44, CD46, CD47, CD55, CD59, CD6, CD63, CD81, CD82, CD8A, CD9, CD93, CDH5, CEMIP, CEMIP2, CHID1, CKAP4, CKLF, CLCA2, CLEC14A, CLSTN1, CLU, CNPY4, CNTF, CNTN4, COL11A2, COL14A1, COL18A1, COL1A1, COL1A2, COL25A1, COL3A1, COL4A1, COL4A2, COL4A3, COL4A5, COL4A6, COL8A1, COLEC12, COMT, CP, CSF2, CTF1, CTSB, CTSD, CTSG, CX3CL1, CXCL10, CXCL11, CXCL12, CXCL14, CXCL9, CXCR4, DAG1, DCBLD2, DCN, DDR2, DKK1, DKK2, DKK4, DKKL1, DMP1, DPP4, DYSF, ECE1, EDIL3, EDN1, EDN2, EFNA1, EFNA4, EFNB1, EGF, EGFL7, EGFR, ELANE, EMC1, EMC10, EMC7, EMILIN1, ENG, ENPP2, EPHA2, EPHA3, EPHA4, EPHB2, EPHB4, EPO, ERAP1, ERBB3, F11, F11R, F12, F2, F2R, F3, F8, F9, FAM20C, FAM3D, FAP, FAS, FASLG, FBLN1, FBLN2, FCGRT, FCN1, FCN2, FGF1, FGF10, FGF17, FGF18, FGF19, FGF23, FGF3, FGF4, FGF5, FGF6, FGF7, FGF8, FGF9, FGFR1, FGFR2, FGFR3, FGFR4, FGG, FLRT2, FLRT3, FLT1, FLT4, FN1, FST, FSTL1, FURIN, FZD6, GAS6, GAST, GCG, GDF2, GDF5, GDF6, GDF9, GDNF, GDPD1, GHRH, GIP, GJA1, GPC1, GPRC5B, GRN, GRP, GSN, HBEGF, HFE, HGF, HGFAC, HLA-A, HLA-E, HLA-G, HMGB1, HSPA8, HSPG2, ICAM1, ICAM2, ICAM4, IFNG, IFNGR1, IGFBP3, IGFBP4, IL11, IL12A, IL13, IL13RA1, IL1R1, IL3, IL33R, IL3RA, IL4, IL4R, IL6, IL6R, IL6ST, INHBA, INS, ITGA2, ITGA3, ITGA5, ITGA6, ITGA9, ITGAV, ITGB1, ITGB3, ITGB4, ITGB5, JAG1, KDR, KLK6, LAMA1, LAMA2, LAMA3, LAMA5, LAMB1, LDLR, LGALS1, LGALS3, LGALS3BP, LIF, LIFR, LILRB1, LIPC, LNPEP, LOXL3, LRG1, LRP1, LRP5, LRP6, LRRC32, LTA, LTBP1, LTBP3, LTF, LUM, LY96, MATN3, MBL2, MCAM, MDK, MEGF8, MERTK, MET, MFGE8, MICA, MIF, MME, MMP1, MMP13, MMP14, MMP15, MMP2, MMP3, MMP7, MMP9, MMRN2, MR1, MRC2, MUC1, MUC20, MUC5AC, NCAM1, NCR3LG1, NCSTN, NDFIP1, NECTIN1, NECTIN2, NECTIN4, NID1, NOTCH2, NOTCH4, NPPA, NPPB, NPPC, NPR1, NPY, NRG1, NRP1, NRP2, ORM1, ORM2, OSM, PCSK5, PCSK9, PDCD1LG2, PDGFB, PECAM1, PF4, PGF, PKD2, PLA2G10, PLA2G2A, PLA2R1, PLAT, PLAUR, PLG, PLGRKT, PLSCR1, PLVAP, PLXNA2, PLXNB1, PLXNB2, PPIA, PROC, PROCR, PRSS3, PRTN3, PSG1, PSG8, PTPRA, PTPRE, PTPRF, PTPRG, PTPRZ1, PVR, PYY, REN, ROBO1, S100B, SCARB1, SCARF1, SCUBE2, SCUBE3, SDC1, SDC4, SDCBP, SELP, SEMA3A, SEMA3B, SEMA3C, SEMA3F, SERPINA5, SERPINE1, SERPINF1, SERPING1, SFRP1, SFTPA2, SIAE, SLC2A1, SLC30A7, SLC3A2, SLC7A5, SLIT1, SLIT2, SLPI, SMPD1, SNCA, SORL1, SOST, SPOCK1, SPOCK3, SPON1, SPP1, SRGN, STAB1, STX1A, TAC1, TAPBP, TCN2, TCTN1, TCTN3, TEK, TF, TFRC, TGFA, TGFB1, TGFB2, TGFB3, TGFBR2, TGFBR3, TGOLN2, THBD, THBS1, TIE1, TIMP1, TIMP2, TIMP3, TIMP4, TLR4, TM9SF4, TMED1, TMEM256, TNC, TNF, TNFRSF10B, TNFRSF10D, TNFRSF11B, TNFRSF12A, TNFRSF1A, TNFRSF1B, TNFRSF21, TNFRSF25, TNFSF10, TNFSF11, TNFSF12, TTR, VASN, VCAM1, VCAN, VEGFB, VEGFC, VEGFD, VIP, VTN, VWF, WNT1, WNT10B, WNT3A, WNT4, WNT5A, WNT7A, ZG16B
Column: 42003_2023_4897_MOESM4_ESM.xlsx-Receptors_and_Ligands_Fig1B-Gene_name
Caption: deposited in NCBI’s Gene Expression Omnibus84 and are accessible through GE Series accession number (GSE2**1**)  Supplementary Data 1

Genes (296): AAK1, ABI1, ABLIM1, ACACA, ACVRL1, ADAMTS13, AFAP1, AFAP1L1, AGAP3, AHNAK, AHNAK2, AKAP12, AKT1S1, ANKRD50, ARAP3, ARFGAP2, ARFIP1, ARHGAP29, ARHGAP31, ARHGEF10, ARHGEF2, ARHGEF28, ARL6IP6, ARVCF, ATP2B4, ATXN2L, BAD, BCKDHA, BRAF, CALD1, CAV2, CAVIN1, CBL, CCN1, CCNL1, CD2AP, CDC20, CDC42EP1, CDK17, CDR2L, CENPA, CEP131, CEP170, CHCHD3, CHP1, CLASP2, CLIP2, COL19A1, CRIP2, CRTC1, CRTC3, CRYBG3, CTDSPL2, CTNND1, CTTN, CXCR4, DBNL, DDX17, DHCR7, DIP2A, DIP2B, DOCK6, DST, DVL2, EDC4, EDN1, EEF2, EEF2K, EIF3A, EIF4B, EMD, EML3, ENSA, EPB41, EPB41L2, EPN1, ERG, ESYT2, F11R, FAM171A1, FILIP1L, FLI1, FN1, FOXK1, FRMD4A, GAPVD1, GIGYF2, GORASP2, H1-3, HDAC4, HDAC7, HECTD1, HLA-A, HMGA1, HMOX1, HNRNPA1, HNRNPM, HP1BP3, HSPB1, HSPB6, HUWE1, INTS12, IQSEC1, ISCU, ITPRID2, IWS1, JCAD, JUN, KDR, KHDRBS1, KIAA1671, KIF13A, KIF13B, KLC1, KLC2, KLC4, KSR1, LEMD2, LIMA1, LIN52, LMNA, LMNB2, LRCH3, LRRC47, LTBP1, LUZP1, MACF1, MAP1B, MAP1S, MAP2, MAP3K3, MAP4, MAP4K3, MAPK1, MAPK3, MAPRE1, MARCKS, MARCKSL1, MBD3, MEF2D, MET, MFF, MICALL2, MPRIP, MTFR1L, MTM1, MTOR, MYCT1, MYO9B, MYRIP, NAV1, NCBP1, NECTIN2, NES, NFATC2, NHSL2, NIBAN2, NPM1, NUCB1, NUMA1, NUP214, OSBPL10, OXSR1, PABIR1, PAK2, PAK4, PALM2AKAP2, PALMD, PARP4, PBRM1, PBX2, PCBP1, PDCD4, PDIA6, PDLIM4, PDLIM5, PEA15, PECAM1, PFKP, PGM2L1, PHLDB1, PHLDB2, PI4KA, PIP5K1A, PLCB3, PLEC, PLEKHG5, PNISR, POLR1F, PPFIA1, PPP1R12A, PPP1R12C, PPP2R3A, PPP2R5A, PPP2R5D, PRAG1, PRKAR2A, PRRC2A, PRRC2C, PTPN1, PTPN12, PTPN14, PTPRB, PTPRK, PUM1, RAB11FIP5, RAF1, RALGPS2, RASAL3, RASIP1, REEP3, REEP4, RHBDF2, RIPOR1, RMDN3, ROCK1, RPS17, RPS6, RPTOR, RRM2, S100A13, SASH1, SCARF1, SCRIB, SEC16A, SERBP1, SF3A1, SF3B1, SH3BP4, SH3GL1, SHANK3, SHROOM2, SHROOM4, SLC38A10, SLC4A7, SLC9A1, SMAGP, SNRNP70, SORBS2, SPAG9, SPECC1L, SPTBN1, SQSTM1, SRRM1, SRRM2, SRSF1, SRSF10, SRSF7, STAT1, STAT3, STK10, SYNGR2, SYNPO, SYNRG, TAGLN2, TAMALIN, TANC1, TAOK2, TBC1D10B, TBC1D4, TBC1D5, TEX2, THSD1, TLN1, TMEM109, TMEM184B, TMPO, TMSB4X, TOP1, TP53BP1, TPD52, TPR, TRA2A, TRA2B, TRAM2, TRIM25, TSC2, TSLIG2, TTC4, U2SURP, UBE2H, UBE2J1, ULK1, VEPH1, VIM, WDFY3, WFS1, WIPF2, WWTR1, ZC3H11A, ZDHHC5, ZFP36L1, ZNF185, ZNF22, ZNF638, ZYX
Column: 42003_2023_4897_MOESM7_ESM.xlsx-Classification_Fig_5B-Unnamed_2
Caption: Supplementary Data 4

Genes (180): ADGRF5, ANXA6, APOL2, APOL3, ATP8B1, B2M, BGN, CALCRL, CASP10, CBR3, CCN1, CD109, CD274, CD47, CD74, CDC42EP5, CKS1B, CKS2, CLU, CNBP, CNTNAP1, CRIM1, CSF1, CTHRC1, CTSS, CXCL10, CXCR4, DDX60, DNAJA1, DNAJC1, DTX3L, EFEMP1, EIF2AK2, EMCN, FADS2, FAS, FGD4, FHL1, FHL2, FLRT2, GABARAPL2, GBP1, GBP2, GBP4, GBP5, GBP7, GDF15, GEMIN4, GIMAP7, GIMAP8, GOLM1, GPRC5B, GRN, GSDMD, H1-4, HELZ2, HLA-A, HLA-B, HLA-C, HLA-E, HMOX1, HOMER3, HSPBP1, HTRA3, ICAM1, IDO1, IFI35, IFIH1, IFIT1, IFIT2, IFIT3, IFIT5, IGFBP4, IL6ST, IQGAP3, ISG15, ISG20, JAG1, JAK1, JUP, LAP3, LGALS8, LGALS9, LIG1, LSM2, LTBP2, MDK, MGLL, MKI67, MLKL, MMRN1, MX1, MYCT1, NFKB2, NIBAN1, NID2, NINJ1, NMI, NNMT, NTMT1, NTN4, NUB1, OAS3, OPTN, P2RX4, PARP14, PCDH1, PDCD4, PECAM1, PISD, PLAUR, PLEKHF1, PML, PSMB10, PSMB9, PSME1, PSME2, RELL1, RFK, RFT1, RHOB, RIGI, RIPK2, RNF114, RNF213, RPL10, RRM2, RTN3, SAMD9, SAMD9L, SAMHD1, SCARA3, SCD, SDC4, SELE, SERPINE1, SLC12A7, SLC29A1, SLC6A6, SLFN11, SLFN5, SNRPF, SOD2, SP100, SP110, SPC24, SPPL2A, SQOR, SQSTM1, STAT1, STAT2, STAT5A, SULF2, TAP1, TAPBP, TIE1, TM4SF1, TNFAIP2, TNFRSF10C, TNIP1, TP53I11, TRAFD1, TRIAP1, TRIM21, TRIM22, TUBB8, TYMS, UBE2J1, UBE2L6, VAMP5, VCAM1, VRK2, WARS1, WASL, WBP11, WFS1, ZC3H7B, ZFAND5, ZFYVE19, ZNFX1
Column: 42003_2023_4897_MOESM7_ESM.xlsx-Classification_Fig_5B-Unnamed_14
Caption: Supplementary Data 4

Genes (62): ASF1B, ATAD5, BACH1, BLM, BRCA1, BRIP1, CCNB2, CCNE2, CDC20, CDC25C, CDC45, CDC6, CDT1, CHAF1A, CHAF1B, CHTF18, CKS2, CLSPN, DDX11, DMC1, DNA2, DSCC1, DTL, EXO1, FEN1, GINS2, GMNN, KMT2A, LIG1, MCM10, MCM2, MCM3, MCM4, MCM5, MCM6, MCM7, NBN, ORC1, ORC3, ORC6, PCNA, PKMYT1, POLA2, POLE, POLE2, PRIM1, RAD18, RAD51, RAD51AP1, RAD54B, RAD54L, RFC2, RFC3, RFC4, RMI1, RMI2, TDRD7, TIPIN, TOP2A, UNG, WDHD1, XRCC2
Column: 42003_2023_4897_MOESM7_ESM.xlsx-Classification_clusters_Fig5D-Cell_Cycle
Caption: Supplementary Data 4

Genes (8): DHX58, GBP1, GBP2, IFIH1, IFIT1, IFIT2, IFIT3, RIGI
Column: 42003_2023_4897_MOESM7_ESM.xlsx-Classification_clusters_Fig5D-Viral_Sensors
Caption: Supplementary Data 4

Genes (16): CCL1, CCL20, CCL28, CCL5, CCL8, CCR10, CCR7, CXCL1, CXCL10, CXCL11, CXCL2, CXCL3, CXCL5, CXCL6, CXCL9, LTB
Column: 42003_2023_4897_MOESM7_ESM.xlsx-Classification_clusters_Fig5D-Cytokines
Caption: Supplementary Data 4

Genes (36): AIM2, BIRC2, BIRC3, CASP1, CASP10, CFLAR, CYLD, DTX3L, FAS, FBXO30, IKBKE, IRF7, LTA, MYD88, NLRP1, NOD2, RBCK1, RIPK2, RNF114, SMAD6, SMURF1, TANK, TICAM1, TLR3, TNF, TNFAIP3, TNFRSF11A, TNFRSF14, TNFRSF1A, TNFRSF1B, TNFSF10, TRADD, TRAF1, TRAF2, TRAF3, USP2
Column: 42003_2023_4897_MOESM7_ESM.xlsx-Classification_clusters_Fig5D-NFKB_Signaling
Caption: Supplementary Data 4

Genes (17): BCL3, CASP3, CUL2, EGR1, EZH2, IRF1, IRF2, MAP3K8, NFKB1, NFKB2, NFKBIA, NFKBIB, NFKBIE, NFKBIZ, RELA, RELB, SMAD3
Column: 42003_2023_4897_MOESM7_ESM.xlsx-Classification_clusters_Fig5D-NFKB_Complex
Caption: Supplementary Data 4

Genes (12): POMP, PSMA1, PSMA2, PSMA3, PSMA4, PSMA5, PSMB10, PSMB3, PSMB8, PSMB9, PSME1, PSME2
Column: 42003_2023_4897_MOESM7_ESM.xlsx-Classification_clusters_Fig5D-Proteasome
Caption: Supplementary Data 4

Genes (14): C1R, C1S, C2, C3, C4A, C4B, C5, CFB, CFH, CFHR3, CST3, CTSS, NUCB1, SERPING1
Column: 42003_2023_4897_MOESM7_ESM.xlsx-Classification_clusters_Fig5D-Complement_Factors
Caption: Supplementary Data 4

Genes (24): B2M, CD274, CD74, HLA-A, HLA-B, HLA-C, HLA-DMA, HLA-DMB, HLA-DOA, HLA-DOB, HLA-DPA1, HLA-DPB1, HLA-DQA1, HLA-DQB1, HLA-DRA, HLA-DRB1, HLA-DRB5, HLA-E, HLA-F, HLA-G, PDCD1LG2, TAP1, TAP2, TAPBP
Column: 42003_2023_4897_MOESM7_ESM.xlsx-Classification_clusters_Fig5D-Antigen_Presentation
Caption: Supplementary Data 4

Genes (46): CD79B, CSF2RB, CXCR4, EPOR, FCGR2A, FYN, IFNAR2, IFNGR1, IFNGR2, IL3RA, IL6ST, IL7R, INPP5D, INSR, IRF9, IRS1, IRS2, JAK1, JAK2, JAK3, KIT, KITLG, LCP2, LYN, MET, MMP7, OSMR, PDGFRA, PECAM1, PIK3R1, PTK2B, PTPN1, PTPN2, PTPN6, RRAGD, SH2B2, SOCS1, SOCS3, STAT1, STAT2, STAT3, STAT5A, STAT6, TEC, TYK2, VAV3
Column: 42003_2023_4897_MOESM7_ESM.xlsx-Classification_clusters_Fig5D-JAK_STAT_Signaling
Caption: Supplementary Data 4

Paper: PMC10184633
